Paper: PMC5110612
Source: Rummagene, which extracts columns of genes from supplementary tables. Genes are given as human symbols even where the study used another organism, and not in the table's order.

Column: 335_2016_9659_MOESM3_ESM.xlsx-Sheet1-DISEASE_LIST
Caption: Supplementary material 3 (XLSX 359 kb)
Genes (270): AARS1 AARS2 ABCC9 ABHD5 ACADVL ACTC1 ACTN2 ACVR1 AGL AKAP9 ALG13 ALS2 ANG ANK2 ANKRD1 ANO5 AR ASAH1 ATG4C ATP7A ATXN2 B3GALNT2 BAG3 BICD2 BIN1 BSCL2 C9orf72 CACNA1C CACNA1S CACNB2 CAPN3 CASQ1 CASQ2 CAV3 CAVIN1 CAVIN4 CFL2 CHCHD10 CHKB CHMP2B CNTN1 COL6A1 COL6A2 COL6A3 COX15 CPT2 CRPPA CRYAB CSRP3 DAG1 DCTN1 DES DMD DNAJB2 DNAJB6 DNM2 DOK7 DOLK DPM1 DPM2 DPM3 DSC2 DSG2 DSP DTNA DUX4 DYNC1H1 DYSF ELP1 EMD ENO3 EPG5 ERBB3 ETFA ETFB ETFDH EXOSC3 EXOSC8 EYA4 FBN2 FBXO38 FGF6 FHL1 FIG4 FKRP FKTN FLNA FLNC FUS GAA GATAD1 GBE1 GJA5 GLE1 GMPPB GNE GPD1L GYG1 GYS1 HACD1 HCN4 HEXB HNRNPDL HSPB1 HSPB3 HSPB8 IGHMBP2 ILK ITGA7 JPH2 JUP KBTBD13 KCNA5 KCNE1 KCNE2 KCNE3 KCNH2 KCNJ2 KCNJ5 KCNQ1 KIF21A KLHL40 KLHL41 KLHL9 LAMA2 LAMA4 LAMP2 LARGE1 LDB3 LDHA LMNA LPIN1 MATR3 MBNL2 MEGF10 MFN2 MRPL3 MRPL44 MSTN MTM1 MTO1 MYBPC3 MYF5 MYF6 MYH2 MYH3 MYH4 MYH6 MYH7 MYH8 MYL2 MYL3 MYLK2 MYOD1 MYOT MYOZ2 MYPN NDUFAF1 NEB NEFH NEXN NPPA NUP155 OPA1 OPTN ORAI1 PABPN1 PFKM PFN1 PGAM2 PGK1 PGM1 PHKA1 PHOX2A PIK3C3 PIK3R4 PIP5K1C PKP2 PLEC PLEKHG5 PLN PNPLA2 POLG POLG2 POMGNT1 POMGNT2 POMK POMT1 POMT2 PRKAG2 PRPH PSEN2 PUS1 PYGM RBCK1 RBM20 REEP1 RRM2B RXYLT1 RYR1 RYR2 SCN1B SCN2B SCN3B SCN4A SCN4B SCN5A SCN8A SDHA SELENON SETX SGCA SGCB SGCD SGCE SGCG SIGMAR1 SLC22A5 SLC25A20 SLC25A4 SLC52A2 SLC52A3 SLC5A7 SMCHD1 SMN1 SNTA1 SOD1 SPEG SRPK3 SSPN STIM1 STMN1 SUCLA2 SYNE1 SYNE2 TARDBP TCAP TGFB3 TIA1 TK2 TMEM43 TMPO TNNC1 TNNI2 TNNI3 TNNT1 TNNT2 TNNT3 TNPO3 TOR1A TOR1AIP1 TPM1 TPM2 TPM3 TRAPPC11 TRIM32 TRPV4 TSFM TTN TTR TUBB3 TWNK UBA1 UBQLN2 VAPB VCL VCP VMA21 VRK1 YARS2

Column: 335_2016_Article_9659.nxml--Gene
Caption: Loss of function mutations in myotubularins, the lipid phosphatases that specifically dephosphorylate PI3P and PI(3,5)P**2**  Genes associated with skeletal muscle pathology with evidence of autophagy disruptionVMA21LAMP2GAAEPG5MDXLMNAMTM1MTMR14VCPLAMA2COL6AGNEKYSIL1SOD1DNAJB6BAG3ATG7BCL2BECN1CISD2 (NAF-1)VPS15
Genes (19): ATG7 BAG3 BCL2 BECN1 DNAJB6 EPG5 GAA GNE KY LAMA2 LAMP2 LMNA MTM1 MTMR14 PIK3R4 SIL1 SOD1 VCP VMA21
